Paper: PMC13550995
Source: Rummagene, which extracts columns of genes from supplementary tables. Genes are given as human symbols even where the study used another organism, and not in the table's order.

Column: SCI-2026-6807362-s002.xlsx-Supplemental_Table_1-Unnamed_1
Genes (82): ADAMTS1 ADAMTS13 ADAMTS8 CD44 CDH1 CLEC3B CNTN1 COL11A1 COL12A1 COL14A1 COL15A1 COL16A1 COL1A1 COL4A2 COL5A1 COL6A1 COL6A2 COL7A1 COL8A1 CTNNA1 CTNNB1 CTNND1 CTNND2 ECM1 FN1 HAS1 ICAM1 ITGA1 ITGA2 ITGA3 ITGA4 ITGA5 ITGA6 ITGA7 ITGA8 ITGAL ITGAM ITGAV ITGB1 ITGB2 ITGB3 ITGB4 ITGB5 LAMA1 LAMA2 LAMA3 LAMB1 LAMB3 LAMC1 MMP1 MMP10 MMP11 MMP12 MMP13 MMP14 MMP15 MMP16 MMP2 MMP3 MMP7 MMP8 MMP9 NCAM1 PECAM1 SELE SELL SELP SGCE SPARC SPG7 SPP1 TGFBI THBS1 THBS2 THBS3 TIMP1 TIMP2 TIMP3 TNC VCAM1 VCAN VTN
